Paper: PMC12427549
Source: Rummagene, which extracts columns of genes from supplementary tables. Genes are given as human symbols even where the study used another organism, and not in the table's order.

Column: animals-15-02537.nxml-Table_1-Abbreviation
Genes (8): SGCG, ZSWIM2, KRIT1, AZGP1, PCNT, ITM2B, DDX21, AVPR2
